Paper: PMC11383899
Gene lists read by software from the paper's tables and supplementary files (Rummagene). Names were converted to human gene symbols, whatever the organism studied; row order is not kept.

Column: 262_2024_Article_3809.nxml-Table_1-Chemokine
Genes (7): CCL19, CCL2, CCL20, CCL4, CXCL10, CXCL12, CXCL13

Column: 262_2024_3809_MOESM3_ESM.xlsx-Sheet1-Olink_Target_96_Immuno-Oncology
Genes (78): ADA, ADGRG1, ANGPT1, ANGPT2, ARG1, CA9, CCL17, CCL19, CCL20, CCL23, CCL3, CCL4, CD244, CD27, CD274, CD28, CD4, CD40, CD40LG, CD5, CD70, CD83, CD8A, CRTAM, CSF1, CX3CL1, CXCL1, CXCL10, CXCL11, CXCL12, CXCL13, CXCL5, CXCL8, CXCL9, DCN, EGF, FASLG, FGF2, GZMA, GZMB, GZMH, HGF, HMOX1, ICOSLG, IFNG, IL10, IL12RB1, IL13, IL15, IL18, IL2, IL33, IL4, IL5, IL6, IL7, KIR3DL1, KLRD1, LAG3, LAMP3, MMP12, MMP7, NCR1, NOS3, PDCD1, PDCD1LG2, PGF, PTN, TEK, TNF, TNFRSF12A, TNFRSF21, TNFRSF4, TNFRSF9, TNFSF10, TNFSF12, TNFSF14, VEGFA

Column: 262_2024_3809_MOESM4_ESM.xlsx-Genesets_long_table-Gene_id
Genes (84): ACTA2, ACTN1, ACTN4, ANGPT2, BATF3, BTLA, CADM1, CCL13, CCL7, CCL8, CCR7, CD1A, CD1E, CD207, CD209, CD226, CD40, CD80, CD83, CFD, CLEC10A, CLEC4A, CLEC9A, CSPG4, CST3, CX3CR1, CXCL1, CXCL12, CXCL14, CXCL5, DPP4, EFEMP1, ELN, FAP, FBLN1, FCER1A, FGF7, FN1, GSN, HLA-DQB2, HSD11B1, ID2, ID4, IL6, IL6ST, IRF4, IRF8, ITGAE, ITGAM, ITGAX, KCNJ8, LEPR, LIF, LILRA2, LRRC15, LRRC17, LY75, MCAM, MFAP4, MFAP5, MGP, MMP1, MMP11, MMP3, MYH11, MYH9, MYL12A, MYL6, MYL9, MYLK, MYO1B, NAAA, PDGFRA, PDPN, POSTN, RGS5, SELENOP, SIRPA, SLPI, TGFBI, THBD, THY1, VIM, ZEB2

Column: 262_2024_3809_MOESM4_ESM.xlsx-Genesets_long_table-Gene_ENSG
Genes (84): ACTA2, ACTN1, ANGPT2, BATF3, BTLA, CADM1, CCL13, CCL7, CCL8, CCR7, CD1A, CD1C, CD1E, CD207, CD209, CD226, CD40, CD80, CD83, CFD, CLEC10A, CLEC4A, CLEC9A, CSPG4, CST3, CX3CR1, CXCL1, CXCL12, CXCL14, CXCL5, DPP4, EFEMP1, ELN, FAP, FBLN1, FCER1A, FGF7, FN1, GSN, HSD11B1, ID2, ID4, IL6, IL6ST, IRF4, IRF8, ITGAE, ITGAM, ITGAX, KCNJ8, LEPR, LIF, LILRA2, LRRC15, LRRC17, LY75, MCAM, MFAP4, MFAP5, MGP, MMP1, MMP11, MMP3, MYH9, MYL12A, MYL6, MYL9, MYLK, MYO1B, NAAA, NOTCH2, PDGFRA, PDPN, POSTN, RGS5, SELENOP, SIRPA, SLPI, TGFBI, THBD, THY1, VIM, XCR1, ZEB2
